Paper: PMC10956180
Gene lists read by software from the paper's tables and supplementary files (Rummagene). Names were converted to human gene symbols, whatever the organism studied; row order is not kept.

Column: 12943_2024_1971_MOESM7_ESM.pdf-0-Antibody
Genes (8): CCNA2 CCNE1 CCNE2 CDK1 CDK2 GAPDH TCEAL1 USP10
